Paper: PMC10797790
Gene lists read by software from the paper's tables and supplementary files (Rummagene). Names were converted to human gene symbols, whatever the organism studied; row order is not kept.

Column: 12931_2023_Article_2587.nxml-Table_2-EGS; 12931_2023_2587_MOESM6_ESM.docx-1-Unnamed_1; 12931_2023_2587_MOESM6_ESM.docx-2-EGS
Genes (23): REN, CST3, ALPG, NPS, SVEP1, HPGDS, PIGR, EGFR, ADAMTSL2, RARRES2, DPYSL3, C9, HEXB, CRTAC1, RSPO4, NTRK3, TFF3, PTGDS, MMP12, TFF2, IGFALS, CACNA2D3, CILP2

Column: 12931_2023_Article_2587.nxml-Table_3-Protein
Genes (35): DKK3, ERO1B, RSPO2, CD109, TNFSF12, ADGRE2, SPINT1, APOH, APOB, PLAAT2, PDLIM4, CAPN1, SPON1, SERPINA4, CEMIP2, MMP7, FLRT3, IL1RN, CHST1, APOM, RNASE6, TNFRSF6B, HDGF, HK2, RSPO3, SERPINA1, TIMP4, PEX14, IL1RAP, CD14, WARS1, MAPK14, DARS2, THBS2, MMP8

Column: 12931_2023_2587_MOESM6_ESM.docx-0-Protein
Genes (9): CRP, SELP, AGER, IL10, IL6, SCGB1A1, SFTPD, HSPA5, IL2

Column: 12931_2023_2587_MOESM6_ESM.docx-0-EGS
Genes (15): HSPA5, CCL11, IL2, IFNG, CXCL8, IL6, SELP, AGER, CRP, IL10, SCGB1A1, FGA, TNF, CD163, SFTPD

Column: 12931_2023_2587_MOESM6_ESM.docx-3-EGS
Genes (5): FGA, SFTPD, CRP, CCL11, IL6

Column: 12931_2023_2587_MOESM6_ESM.docx-4-EGS
Genes (24): SVEP1, MRPL58, AKT1, LYSMD3, JPH1, FABP4, VEGFD, IGFBP4, CTHRC1, IGF2R, LEP, LTA, CRISP2, NET1, CHGA, GCG, ERO1B, ATAD2, LY9, FEV, PRSS2, SEMA4D, KNG1, DARS2
